Source: Rummagene, which extracts columns of genes from supplementary tables. Genes are given as human symbols even where the study used another organism, and not in the table's order.

Genes (15): MRPL48, GPR88, IL6, ELAVL2, FARP2, ADGRE2, ASXL1, COBLL1, RNF149, ATP1B1, CTXN3, ANKRD7, SEL1L, ACTRT1, ZNF22
Column: 41467_2025_57365_MOESM4_ESM.xlsx-Figure_6b-Unnamed_8

Genes (14): CREG2, SEPTIN2, NME7, ACTRT1, SLC38A11, SEL1L, IL6, CDC14A, ZNF22, CTXN3, ASXL1, ANKRD7, SLC1A6, ELAVL2
Column: 41467_2025_57365_MOESM4_ESM.xlsx-Figure_6b-Unnamed_12

Genes (22): MRPL48, DRD2, TLCD5, FCSK, SEL1L, WDR19, ACTRT1, HNRNPH1, HNRNPAB, LYG1, NEK7, NUP35, RNF149, GPR88, COBLL1, IL6, CTXN3, NACC2, ELAVL2, FARP2, ATP1B1, ZNF22
Column: 41467_2025_57365_MOESM4_ESM.xlsx-Figure_6b-Unnamed_23

Genes (22): SLC38A11, NUP35, POU2F3, CREG2, SEL1L, ZNF22, CTXN3, ELAVL2, TNFRSF11A, LYG1, ACTRT1, RUFY1, DRD2, CDC14A, NEK7, HNRNPAB, NME7, KLHL5, NACC2, IL6, FCSK, SEPTIN2
Column: 41467_2025_57365_MOESM4_ESM.xlsx-Figure_6b-Unnamed_27

Genes (23): FCSK, ATP1B1, IL6, COBLL1, ELAVL2, DRD2, RPL8, NUP35, ASXL1, MRPL48, ACTRT1, WDR19, ZNF22, RNF149, SEL1L, ADGRE2, PTGFR, GPR88, LIG4, HNRNPH1, FARP2, TLCD5, CTXN3
Column: 41467_2025_57365_MOESM4_ESM.xlsx-Figure_6c_6d-Unnamed_10

Genes (5): COBLL1, CTXN3, ACTRT1, IL6, MRPL48
Column: 41467_2025_57365_MOESM4_ESM.xlsx-Figure_8f-Unnamed_8

Genes (41): FLYWCH1, STXBP5, CXCL10, HNRNPAB, VAV2, ACTRT1, IL6, NRP1, B3GAT1, NBAS, MPPE1, IQCF5, HSPA6, MRPL48, WDR19, DNAI3, DECR2, PTPRC, LMO7, ZNF385D, CTXN3, SIM2, P2RY10, RBM22, SLC5A9, COBLL1, ECE1, ZNF22, GATA3, FOCAD, MICAL2, LRRC4C, ZRANB3, LAMC1, AJAP1, CPNE8, CBLN2, AUTS2, KCNN4, EPHA6, SPOCK3
Column: 41467_2025_57365_MOESM4_ESM.xlsx-Figure_8f-Unnamed_23

Genes (39): SLC38A11, FLYWCH1, NBAS, KCNN4, B3GAT1, CPNE8, GATA3, P2RY10, STXBP5, MICAL2, NME4, CXCL10, AJAP1, IQCF5, PTPRC, AUTS2, IL6, CBLN2, ACTRT1, DCTN4, EPHA6, BRD3OS, SIM2, LMO7, LAMC1, ZNF385D, MPPE1, ALPL, HNRNPAB, CTXN3, ZNF22, SPOCK3, FOCAD, LRRC4C, SLC5A9, KLHL5, HSPA6, MCOLN3, ZRANB3
Column: 41467_2025_57365_MOESM4_ESM.xlsx-Figure_8f-Unnamed_27

Genes (5): FARP2, ATP1B1, ASXL1, PTGFR, GPR88
Column: 41467_2025_57365_MOESM4_ESM.xlsx-Supplementary_Figure_8b-Unnamed_8

Genes (5): NME7, ASXL1, SEPTIN2, CDC14A, PTGFR
Column: 41467_2025_57365_MOESM4_ESM.xlsx-Supplementary_Figure_8b-Unnamed_12

Genes (6): GPR88, LIG4, ASXL1, RPL8, TLCD5, FARP2
Column: 41467_2025_57365_MOESM4_ESM.xlsx-Supplementary_Figure_8b-Unnamed_23

Genes (6): SEPTIN2, POU2F3, CDC14A, LIG4, RPL8, ASXL1
Column: 41467_2025_57365_MOESM4_ESM.xlsx-Supplementary_Figure_8b-Unnamed_27

Paper: PMC11933304
